Paper: PMC3693830
Gene lists read by software from the paper's tables and supplementary files (Rummagene). Names were converted to human gene symbols, whatever the organism studied; row order is not kept.

Column: msb201310-s3.xls-Sheet1-protein_name
Caption: Supplementary Table 2Manually annotated protein-side effect relations. Note that some of the proteins are not drug targets, therefore this table contains more associations than reported in the main text
Genes (95): HTR2B, KCNH2, CACNA1F, KCNJ2, VDR, CYP2E1, PDE5A, KCNE2, ACHE, MAOA, DRD3, AGTR1, HBB, CYP11B2, MPO, KCNQ1, HCAR3, KCNQ2, AR, DBH, HPRT1, GNRHR, CHRNA4, MAPK3, GSDME, INSR, CASR, PAH, KCNQ4, SLC12A1, RYR2, CACNA1A, CYP27B1, SLC12A3, SERPINE1, RYR1, PPARG, CYP2C19, TNF, ITGB3, FECH, RHO, MTHFR, ABL1, EGFR, ACE, TYR, MMP9, SCN2A, PTGS2, CPT2, KCNQ3, KCNA5, GAA, HBA1, BCR, CACNA1H, KCNE1, HTR2A, GP9, ATP1A2, HTR6, ABCC8, GABRG2, FGFR1, SHBG, POMC, F9, CFTR, ABCC2, AGT, LPL, TLR7, CYP19A1, FLT3, GABRA2, ESR1, PPARA, CA2, JAK2, GRIN2B, IL6, PLAT, PTGS1, ENPP1, CYSLTR2, SLC6A4, COMT, SCN1A, HTR1A, LRP2, HTR2C, SCN5A, ITGA2B, ALOX12B
